Paper: PMC9396248 (part 2 of 5)
Gene lists read by software from the paper's tables and supplementary files (Rummagene). Names were converted to human gene symbols, whatever the organism studied; row order is not kept.

Column: LSA-2022-01442_TableS10.xlsx-multidim_DGE-gene
Genes (1309): ABCC1 ABLIM1 ACAT2 ACOT13 ACOT7 ACP1 ACP5 ACSL5 ACTB ACTG1 ACTG2 ADAM12 ADD3 ADGRE5 ADGRG1 ADGRL2 ADH5 ADSL AGFG1 AGFG2 AGO2 AHI1 AHR AHSA1 AICDA AKAP5 AKNA AKR1B1 ALCAM ALDH2 ALDH3A2 ALKBH1 AMPD2 ANAPC13 ANKRD40 ANXA2 AOAH APBB1IP APMAP APOBEC3B AQP3 ARAP2 ARAP3 ARFGAP3 ARHGAP11A ARHGAP17 ARHGDIA ARHGDIB ARHGEF16 ARHGEF3 ARHGEF39 ARID5B ARL4A ARL4C ARPC2 ARPC5L ARRB2 ARRDC3 ASB2 ASCC2 ASF1B ASPM ATAD2 ATAD5 ATF3 ATF4 ATF5 ATIC ATOX1 ATP23 ATP2A3 ATP2B1 ATP2B4 ATP5F1C ATP5MC1 ATP5MC3 ATP5ME ATP6V0C ATP6V1E1 AURKB B2M B3GAT3 B3GNT2 B3GNT9 B9D2 BAG4 BAMBI BATF BATF3 BAZ2B BBS7 BCAP31 BCAS2 BCL2A1 BCLAF1 BHLHE40 BICC1 BIN2 BIRC3 BIRC5 BLOC1S1 BMF BRCA1 BRCA2 BRI3BP BSPRY BST2 BTF3 BTG1 BTG2 BUB1 BUB3 C11orf58 C12orf57 C18orf32 C1orf21 CA2 CA5B CACNA1D CACYBP CALR CAMK4 CANX CAP1 CAPG CASP10 CBFB CBLB CBX5 CCDC167 CCDC24 CCDC34 CCDC50 CCDC80 CCDC82 CCL3L1 CCL5 CCNB1 CCNB2 CCND2 CCNL1 CCR9 CCRL2 CCT2 CCT3 CCT4 CCT5 CCT7 CD109 CD200R1 CD226 CD244 CD247 CD37 CD38 CD3D CD3E CD3G CD40LG CD44 CD5 CD52 CD63 CD69 CD72 CD74 CD81 CD83 CD8A CD96 CD99 CDC20 CDC26 CDC37 CDC42EP3 CDC45 CDCA3 CDCA5 CDCA8 CDH17 CDK2 CDK2AP1 CDK2AP2 CDK4 CDKN2C CDKN3 CDT1 CDV3 CEBPB CENPA CENPE CENPF CENPM CENPN CENPS CENPT CENPU CENPW CEP44 CEP55 CEP85 CFAP90 CFL1 CGAS CHCHD10 CHEK2 CHORDC1 CINP CIP2A CISH CIT CKAP2 CKAP2L CKS1B CKS2 CLCN3 CLINT1 CLSPN CMIP CMSS1 CMTM4 CNDP2 CNN2 CNOT11 CNPY2 COA3 COMMD3 COMMD4 COQ10B COQ9 CORO1A CORO1B CORO1C COTL1 COX17 COX5B COX8A COXFA4L3 CPPED1 CPT1A CREBRF CRELD2 CREM CRTAM CRYL1 CSDE1 CSF2 CSRNP1 CSRP1 CST3 CSTB CTPS1 CTSC CTSH CTSW CUTA CWC27 CX3CR1 CXCL10 CXCL2 CXCL8 CXCR4 CXCR6 CYBC1 CYBRD1 CYC1 CYCS CYP51A1 CYRIA CYS1 CYSLTR1 CYTH4 CZIB DAAM1 DAD1 DDAH2 DDIT4 DDOST DDT DDX18 DDX21 DDX27 DDX39A DDX3X DDX3Y DDX5 DECR2 DEGS1 DENND2D DEPDC1 DEPDC1B DERL1 DHRS3 DHX9 DIAPH3 DKC1 DLGAP5 DNAJA1 DNAJB1 DNAJB9 DNAJC19 DNAJC2 DNAJC3 DNAJC8 DNAJC9 DNTTIP2 DPP4 DPY30 DUSP1 DUSP22 DUSP4 DUSP5 DUT DYNLL1 DYNLT1 DYNLT3 DYRK3 E2F2 E2F8 EBNA1BP2 ECHS1 ECM1 ECT2 EDEM3 EEF1AKMT1 EEF1B2 EEF1D EEF2 EEIG1 EGLN3 EIF1 EIF2A EIF3A EIF3E EIF3F EIF3H EIF3I EIF3L EIF4A1 EIF4A3 EIF4B EIF4G1 ELF1 ELL2 ELOA ELOC EMC3 EMC6 EMP1 EMP3 ENG ENKUR ENTPD1 ENTPD5 EPAS1 EPGN EPHA4 EPHB6 EPSTI1 ERBIN ERH ERMP1 ERP29 ESCO2 ESD ETF1 ETFA ETV6 EVL EXOSC9 F2R F2RL1 FAM43A FANCD2 FASTKD4 FBL FBXO25 FBXO34 FBXO39 FBXO5 FBXO7 FCER1A FCER1G FCGRT FES FGL2 FGR FKBP11 FKBP4 FLI1 FLNA FLT3LG FMNL1 FMNL3 FOS FOSL2 FOXM1 FRMD4B FSCN1 FTL FUCA2 FURIN FUS FUT8 G3BP1 GAB2 GADD45A GALNT7 GAPDH GATA3 GCNT1 GCSAML GDI1 GEM GGH GHITM GINS2 GLIPR2 GLT8D2 GLTP GM2A GMNN GNG11 GNLY GOLGA3 GOLIM4 GON7 GPCPD1 GPR171 GPR174 GPR18 GPR183 GPR19 GPR34 GPR37 GPR55 GPR82 GPRC5D GPX1 GPX4 GRAMD2B GRAP GUK1 GYPC GZMB GZMM H1-3 H1-4 H2AC11 H2AC20 H2AC4 H2AZ1 H3-3B HACD4 HADHA HAUS8 HBB HCST HELZ HERC6 HERPUD1 HERPUD2 HES4 HHEX HIKESHI HINT3 HLA-DRA HMGCS1 HMGN2 HMGXB4 HMMR HNRNPD HNRNPLL HNRNPU HPCAL1 HPSE HS3ST1 HSD11B1L HSD17B12 HSD17B8 HSD3B7 HSP90AA1 HSP90AB1 HSPA13 HSPA4 HSPA4L HSPA5 HSPA8 HSPA9 HSPB1 HSPD1 HSPE1 HSPH1 HTATIP2 HYLS1 HYOU1 IBA57 ICAM1 ICOS ID2 ID3 IDH2 IDH3A IFI6 IFIT1 IFIT5 IFITM3 IFNG IFNGR1 IFNGR2 IFT88 IGFBP2 IKZF2 IKZF3 IL17F IL18R1 IL1R1 IL21R IL22 IL23R IL26 IL2RA IL2RB IL4R IL7R ILF2 IMP4 INPP4B IPO5 IRAG2 IRF7 ISG15 ISG20 ISYNA1 ITGA4 ITGAE ITGAL ITGAM ITGB2 ITM2B ITM2C IVNS1ABP IZUMO4 JAML KARS1 KAZALD1 KDM6B KIF11 KIF15 KIF18A KIF20A KIF20B KIF22 KIF2C KIF4A KIFC1 KIT KLF10 KLF2 KLF7 KLF9 KLRB1 KLRK1 KNSTRN KPNA2 KRTCAP2 KXD1 LACTB LAG3 LAP3 LAPTM4B LAPTM5 LAX1 LBH LBR LCK LDLRAD4 LDLRAP1 LFNG LGALS1 LGALSL LGMN LIF LITAF LMNB1 LMO4 LPAR3 LPIN2 LRBA LRG1 LRMDA LRRC42 LRRC70 LSM2 LSM3 LSM6 LSM8 LTB LTC4S LY6D LY9 LY96 LYAR LYSMD3 LYST LZTFL1 M6PR MAD2L1 MAF MAGI3 MAN1C1 MAN2A2 MANF MAOB MAP3K8 MAP4K4 MAPK3 MATK MAZ MBD2 MBOAT2 MBOAT7 MBP MCM10 MCM2 MCM3 MCM4 MCM5 MCM6 MCM7 MDFIC MDH1 MDH2 MED13L MEF2A MELK MESD MFAP5 MFNG MGAT5 MGMT MGST1 MIF MILR1 MIS18A MKNK1 MLH1 MND1 MNDA MOB3C MORF4L2 MPC2 MRM3 MRPL11 MRPL12 MRPL18 MRPL20 MRPL37 MRPS12 MRPS15 MRPS23 MRPS24 MRPS25 MRPS26 MRPS30 MRPS6 MRPS7 MRTO4 MSN MT-ATP6 MT-CO1 MT-CO2 MT-CO3 MT-CYB MT-ND1 MT-ND2 MT-ND3 MT-ND4 MT-ND4L MT-ND5 MTERF2 MTFR2 MTHFD1 MTRFR MVB12B MX2 MXD3 MYBL2 MYO1F MYO5A MYO6 NAA20 NAF1 NANS NAP1L1 NAPEPLD NAPSA NARS1 NBL1 NCALD NCAPD2 NCAPD3 NCAPG NCAPG2 NCAPH NCK2 NCOA7 NCR1 NDC80 NDFIP1 NDFIP2 NDRG1 NDUFA1 NDUFA10 NDUFA8 NDUFB11 NDUFB2 NDUFB4 NDUFB6 NDUFB7 NDUFB8 NDUFC1 NDUFC2 NDUFS6 NDUFS7 NDUFS8 NDUFV2 NEDD8 NEK2 NFATC2 NFIL3 NFKB1 NFKB2 NFKBIA NFKBIB NFKBIZ NICOL1 NIFK NIPAL1 NKG7 NLRP3 NME1 NOL7 NOLC1 NOP53 NOP56 NOP58 NPFF NPL NPM3 NPPC NR1D2 NR4A1 NR4A2 NR4A3 NRIP1 NRM NSD2 NSMAF NT5DC1 NT5E NTF4 NUCB1 NUCKS1 NUCLEOLIN NUDC NUDT21 NUF2 NUMBL NXT2 OAS2 ODC1 ORC1 OSBPL8 OTOP2 OTUD5 OTULIN OXA1L OXCT1 P2RX7 P2RY1 P2RY10 P2RY11 P2RY14 P4HA2 P4HB PACC1 PACSIN2 PARM1 PARP12 PARPBP PBK PCBD2 PCCB PCED1B PCLAF PCNA PCSK1N PDCD4 PDCD5 PDE1C PDE4B PDE4D PDGFA PDIA3 PDIA4 PDIA6 PDIK1L PDLIM7 PDP1 PECR PELI1 PET100 PFKFB3 PFN1 PGRMC1 PHACTR1 PHACTR2 PHB1 PHB2 PHF5A PHTF1 PIGC PIGY PIK3CD PIK3CG PIK3R1 PIK3R6 PIM1 PIM2 PIN1 PITRM1 PKIB PKM PLAC8 PLAGL1 PLBD1 PLCL2 PLEK PLEKHA1 PLEKHF1 PLEKHO1 PLIN2 PLK3 PLOD1 PLP2 PLS1 PLVAP PLXNC1 PMAIP1 PNP PNPLA8 POC1A POLD1 POLE4 POLR1F POLR2F POMP POMT2 PPCDC PPIB PPID PPM1H PPP1CC PPP1R12C PPP1R14B PPP1R15A PPP1R3E PPP2R1A PPP3CC PPP5C PRAM1 PRCP PRDM1 PRDX2 PRDX3 PRDX4 PRDX6 PRF1 PRKCB PRKCZ PRMT1 PRR11 PRXL2A PSEN2 PSMA4 PSMA6 PSMA7 PSMB1 PSMB2 PSMB3 PSMB4 PSMB6 PSMB7 PSMB9 PSTPIP1 PSTPIP2 PTBP1 PTGER2 PTGER4 PTGES3 PTH1R PTK2B PTMA PTP4A1 PTPN12 PTPN18 PTPN4 PTPN6 PTPN7 PTPRC PTPRE PVRIG PYCR1 RAB11FIP5 RAB12 RAB19 RAB21 RAB32 RAB8B RABAC1 RAC2 RAC3 RACGAP1 RACK1 RAD51 RAD51AP1 RALA RALBP1 RALY RANBP1 RAP1B RAP2B RAPGEFL1 RASA1 RASA2 RASA3 RASGEF1A RASGRP2 RASL11A RASSF9 RB1 RBM38 RBM8A RBMX RBPJ RBPMS RDX REL RELB REV1 RFC3 RFWD3 RFX2 RGCC RGS1 RGS10 RGS16 RGS19 RGS2 RGS9 RHEB RHNO1 RHOD RHOG RHOQ RIN3 RNASEH2B RNASEH2C RNF125 RNF149 RNH1 RNPS1 ROGDI ROMO1 RORA RORC RP2 RPA2 RPA3 RPIA RPL10 RPL10A RPL11 RPL17-C18orf32 RPL22 RPL23 RPL26 RPL26L1 RPL27 RPL3 RPL34 RPL35 RPL36AL RPL37 RPL39 RPL5 RPL6 RPL7 RPL7A RPL9 RPLP0 RPLP2 RPP21 RPS10-NUDT3 RPS11 RPS12 RPS13 RPS14 RPS15 RPS16 RPS17 RPS18 RPS20 RPS21 RPS23 RPS26 RPS27 RPS3A RPS4X RPS5 RPS6 RPS6KA3 RPS9 RPSA RRP15 RSL24D1 RUSC1 RUVBL1 RXFP1 S100A1 S100A10 S100A11 S100A13 S100A4 S100A6 S1PR1 S1PR5 SAE1 SAMD3 SAMHD1 SAMSN1 SASS6 SAT1 SBDS SCG5 SCIN SCN9A SDC1 SDF2L1 SDF4 SDHB SDHD SEC11C SEC61G SELENOS SELL SEMA4D SEMA6D SERHL2 SERINC5 SERP1 SERPINB1 SERPINF1 SERPINI1 SF3B5 SFPQ SGO1 SGO2 SH2D1A SH2D2A SH3BGRL3 SH3BP2 SH3KBP1 SHCBP1 SIPA1 SIT1 SIVA1 SKA2 SKA3 SKIL SLA SLAMF7 SLBP SLC11A2 SLC25A5 SLC25A6 SLC35B1 SLC35E4 SLC35F2 SLC38A5 SLC39A1 SLC41A2 SLC75A1 SLC7A8 SLC8A1 SLIRP SMARCA4 SMARCA5 SMC2 SMC4 SMC6 SMDT1 SMIM3 SMIM8 SMPDL3A SMURF2 SNF8 SNRK SNRPA SNRPC SNRPD1 SNRPF SNU13 SNX10 SNX3 SOD1 SORD SOWAHA SOX4 SPATS2L SPC24 SPC25 SPCS3 SPDL1 SPHK1 SPOCK2 SPRY1 SPTAN1 SPTBN1 SREBF2 SRGN SRP14 SRRM1 SRSF2 SRSF6 SRSF7 SSR1 SSR2 SSR3 SSRP1 ST3GAL4 STAP1 STARD4 STAT1 STIP1 STK10 STK38 STMN1 STMN3 STRADB STRBP STT3B STX11 SUCLG1 SUGT1 SULT1C4 SUPT3H SUPT4H1 SURF2 SURF4 SV2C SVIL SYCP2 SYK SYNCRIP TAC3 TAF1D TAF4B TAGAP TALDO1 TBX21 TBXAS1 TCEA2 TCF19 TCF7 TCP1 TDRP TESC TEX30 TFRC TGFB1 TGFB3 TGFBR2 TGIF2-RAB5IF THEMIS THEMIS2 TIMM13 TIMM9 TIMP1 TK1 TKT TLE1 TLE5 TMED4 TMED7 TMEM123 TMEM154 TMEM175 TMEM258 TMEM71 TMEM9 TMEM98 TMIGD2 TMPO TMSB10 TMTC4 TNF TNFAIP3 TNFAIP8 TNFRSF1A TNFRSF1B TNFRSF6B TNFRSF9 TNFSF10 TNFSF13B TOP2A TOPORS TPI1 TPM3 TPM4 TPT1 TPX2 TRA2B TRAF3IP3 TRAF4 TRAM1 TRAPPC6A TRAT1 TRIB2 TRIM28 TRIP13 TRMT112 TSC22D3 TSPAN10 TSPAN13 TSPO TTK TTYH3 TUBA1B TUBA4A TUBB TUBB2B TUBB4B TUT4 TWSG1 TXK TXNDC17 TYMS TYROBP UBALD2 UBB UBE2C UBE2L6 UBE2S UBE2T UBE2V1 UBL3 UBL4A UBQLN4 UBXN11 UCK2 UCP2 UHRF1 UPP1 UQCC2 UQCRC1 UQCRC2 UQCRQ USP1 USP18 UTP6 VAMP5 VAPB VASP VCL VCP VIM VMP1 VPS25 VTI1B WHRN XBP1 XCL1 XRCC2 XTBD1 YAP1 YDJC YEATS4 ZAP70 ZBTB16 ZBTB18 ZBTB38 ZBTB41 ZC3H12A ZCRB1 ZEB2 ZFAND2A ZFAND5 ZFP36L1 ZFP36L2 ZGRF1 ZNF277 ZNF280C ZNF367 ZNF683 ZNF692 ZNF827 ZNRF1

Column: LSA-2022-01442_TableS8.xlsx-annot_DGE-gene
Genes (1675): ABCC1 ABI1 ABLIM1 ACADM ACAP1 ACAT2 ACOT7 ACP1 ACP5 ACSF2 ACSL5 ACTB ACTG1 ACTN4 ACTR1A ACTR2 ADAM10 ADCY7 ADD3 ADGRE5 ADGRG1 AFTPH AGA AGFG1 AGO2 AHCY AHI1 AHR AICDA AIFM1 AKAP5 AKAP9 AKNA AKR1B1 ALYREF ANAPC13 ANAPC16 ANGPT2 ANKH ANKRD12 ANLN ANXA1 ANXA11 ANXA2 ANXA5 AOAH AP2S1 AP3D1 AP5Z1 API5 APMAP APPL2 AQP3 ARF4 ARF6 ARFGAP3 ARHGAP11A ARHGAP15 ARHGAP17 ARHGAP9 ARHGDIA ARHGDIB ARHGEF2 ARID5A ARID5B ARIH2 ARL4A ARL4C ARL5B ARL6IP1 ARL6IP5 ARL6IP6 ARMCX3 ARPC1B ARPC2 ARPC3 ARPC4 ARPC5 ARPC5L ARRB2 ARRDC3 ASB2 ASCC1 ASF1B ASPH ASPM ATAD2 ATAD5 ATF3 ATF4 ATOX1 ATP1B1 ATP2A3 ATP2B1 ATP2B4 ATP5F1A ATP5F1D ATP5IF1 ATP5MC1 ATP5MC3 ATP5ME ATP5MK ATP5PB ATP5PF ATP6V0B ATP6V0C ATP6V1C1 ATP6V1G1 AURKB B2M B3GNT2 B4GALT1 BACH2 BATF BATF3 BAX BAZ1A BBS7 BCAP29 BCAP31 BCAS2 BCL10 BCL2A1 BCL2L11 BHLHE40 BICC1 BID BIN1 BIRC3 BIRC5 BLK BLOC1S1 BMF BNIP3 BRCA1 BRCA2 BRK1 BST2 BTF3 BTG1 BTG2 BUB1 BUB3 BUD23 BUD31 BZW1 C11orf58 C12orf57 C12orf75 C18orf32 C18orf54 C1orf21 C4orf33 CA2 CAB39L CACYBP CALM1 CALM3 CAMK4 CANX CAP1 CAPG CAPZA1 CAPZA2 CAPZB CARHSP1 CASP3 CBL CBLB CBX5 CCDC167 CCDC186 CCDC34 CCDC50 CCL3L1 CCL4 CCL5 CCNB1 CCNB2 CCND2 CCNG2 CCNL1 CCR7 CCR9 CCRL2 CCSAP CCT2 CCT3 CCT4 CCT5 CCT8 CD109 CD1D CD2 CD200 CD200R1 CD226 CD244 CD247 CD28 CD37 CD38 CD3D CD3E CD3G CD4 CD40LG CD44 CD5 CD52 CD53 CD6 CD63 CD69 CD74 CD79B CD81 CD83 CD86 CD8A CD8B CD9 CD96 CD99 CDC20 CDC42EP3 CDC42SE2 CDCA3 CDCA5 CDCA8 CDH17 CDK10 CDK2AP1 CDK2AP2 CDK4 CDKN1B CDKN2C CDKN3 CDT1 CDV3 CEBPB CEBPZOS CENPA CENPE CENPF CENPH CENPI CENPM CENPN CENPO CENPS CENPU CENPW CEP350 CEP44 CEP55 CEP85 CERS2 CERS5 CFDP1 CFL1 CFLAR CHCHD10 CHD3 CHD9 CHIC2 CHMP5 CHST7 CIP2A CISD2 CKAP2 CKAP2L CKAP5 CKS1B CKS2 CLCN3 CLINT1 CLPTM1L CLSPN CLTA CLTB CMPK2 CMTM3 CNBP CNDP2 CNN2 CNOT11 CNP CNPY2 COA3 COMMD3 COMMD4 COMMD6 COQ10B CORO1A CORO1B CORO1C COTL1 COX17 COX4I1 COX5A COX5B COX6A1 COX7A2 COX7A2L COX7B COX8A COXFA4L3 CPD CPPED1 CPSF2 CRADD CREM CRTAM CRYL1 CSF2 CSK CSNK1A1 CSRP1 CST3 CST7 CSTB CTLA4 CTNNB1 CTSA CTSB CTSC CTSD CTSH CTSW CWC15 CXCL10 CXCL2 CXCL8 CXCR3 CXCR4 CXCR5 CXCR6 CYB561D2 CYC1 CYCS CYLD CYRIA CYRIB CYSLTR1 CYTH1 CYTH4 CZIB DAD1 DAPK2 DAPL1 DAPP1 DARS1 DBI DCAF15 DCXR DDC DDIT4 DDOST DDT DDX17 DDX21 DDX24 DDX39A DDX3X DDX5 DDX60 DEGS1 DGCR2 DGCR8 DGKZ DHRS3 DHX15 DIAPH3 DLG5 DLGAP5 DNAJA1 DNAJA2 DNAJB1 DNAJB4 DNAJB9 DNAJC2 DNAJC3 DNAJC9 DNMT1 DOCK10 DUSP1 DUSP14 DUSP2 DUSP22 DUSP4 DUSP5 DUT DYNLL1 DYNLL2 DYNLRB1 DYNLT3 E2F2 E2F8 ECHS1 ECT2 EDEM3 EEF1B2 EEF1D EEF2 EEIG2 EFHD2 EGLN3 EIF1 EIF1AX EIF1B EIF2B3 EIF2S1 EIF2S2 EIF3E EIF3H EIF3I EIF3L EIF4A1 EIF4A2 EIF5B ELF1 ELF4 ELL2 ELL3 ELMO1 ELOA ELOC ELOVL6 EMB EML4 EMP3 ENO1 ENTPD1 ENTPD5 EPAS1 EPHB6 EPSTI1 ERBIN ERH ERMARD ERMP1 ESCO2 ESD ESYT2 ETF1 ETFA ETFB EVI2B EVL EXOC1 EXOC6 EZH2 EZR F2R FABP3 FABP5 FABP6 FADD FADS3 FAM110A FAM3C FANCI FAS FASLG FBL FBXL17 FBXO25 FBXO39 FBXO5 FCER1A FCER1G FCGRT FCRL6 FES FGD4 FGL2 FGR FH FIBP FKBP11 FKBP3 FKBP5 FLNA FLNB FLT3LG FNIP2 FOS FOSL2 FRMD4B FSCN1 FTL FUCA2 FUNDC1 FUNDC2 FURIN FUS FUT8 FYB1 FYN G2E3 G3BP1 GABARAP GABARAPL2 GADD45A GADD45B GALNT7 GAPDH GAPT GATA3 GBP2 GCHFR GCNT1 GCSAM GDI2 GET3 GGH GINS2 GLA GLIPR1 GLIPR2 GLRX3 GLT8D2 GMFG GMNN GNA13 GNA15 GNB2 GNG11 GNG2 GNL3 GNLY GNPDA1 GON7 GP1BB GPCPD1 GPI GPR141 GPR171 GPR174 GPR18 GPR183 GPR34 GPR82 GPRC5D GPSM3 GPX1 GPX3 GPX4 GRAMD2B GRAP2 GRB2 GSN GSPT1 GSPT2 GSR GSTA4 GSTO1 GTF2B GTF2H5 GYPC GZMB GZMK GZMM H1-3 H1-4 H2AC11 H2AC20 H2AC4 H2AZ1 H2AZ2 H3-3A H3-3B HACD4 HAUS1 HBEGF HCLS1 HCST HDAC2 HDGF HDIP1 HEATR5B HELLS HELZ HERC6 HERPUD1 HES6 HIF1A HIKESHI HINT1 HINT3 HIPK3 HLA-DRA HM13 HMCES HMGA1 HMGB2 HMGN2 HMGN3 HMMR HNRNPC HNRNPD HNRNPDL HNRNPH3 HNRNPK HNRNPLL HNRNPM HNRNPR HP1BP3 HPF1 HSBP1 HSD11B1L HSD17B13 HSP90AA1 HSP90AB1 HSPA4L HSPA5 HSPA8 HSPB1 HSPD1 HSPE1 HSPH1 HTR7 HVCN1 HYOU1 ICA1 ICAM1 ICAM2 ICOS ID2 ID3 IDH2 IER5 IFI30 IFI6 IFIT1 IFITM3 IFNG IFNGR1 IFNGR2 IFRD1 IFT88 IGF2R IGFBP2 IK IKZF2 IKZF3 IL10 IL17F IL18R1 IL1R1 IL21R IL22 IL23R IL26 IL2RA IL2RB IL4R IL6R IL6ST IL7R IL9R ILF2 ILF3 IMMT IMP4 INCENP INPP1 INPP4B INSIG1 IRF1 IRF2BP2 IRF3 IRF7 IRF8 ISCU ISG15 ISG20 ITGA4 ITGA5 ITGAE ITGAM ITGB1 ITGB2 ITGB7 ITK ITM2A ITM2B ITM2C IVNS1ABP IZUMO4 JAK1 JAML JARID2 JCHAIN JMY JOSD1 KARS1 KAT6B KBTBD6 KCNAB2 KDELR1 KDM6B KDSR KIAA0040 KIF11 KIF15 KIF18A KIF20A KIF20B KIF22 KIF2C KIF4A KIFC1 KIT KLF10 KLF13 KLF2 KLRB1 KLRK1 KMT5A KNSTRN KPNA2 KPNB1 KXD1 LACTB LAG3 LAMC1 LAMP2 LAMTOR1 LAMTOR2 LAMTOR5 LAP3 LAPTM4A LAPTM4B LAPTM5 LASP1 LAT LAT2 LAX1 LBH LBR LCK LCP1 LCP2 LDLRAD4 LEF1 LEPROTL1 LFNG LGALS1 LGALS3BP LGMN LIMD2 LITAF LMNB1 LMO4 LNPEP LPAR3 LPAR6 LRCH1 LRG1 LRP10 LSM2 LSM3 LSM6 LSM8 LSP1 LTB LTBP1 LTC4S LXN LY86 LY9 LY96 LYAR LYSMD2 LYSMD3 LYST LZTFL1 M6PR MAD2L1 MAD2L1BP MAD2L2 MAF MALT1 MAN2A2 MANEA MANF MAP2K1 MAP2K2 MAP2K3 MAP3K1 MAP3K8 MAP4K1 MAP4K5 MAPK1IP1L MAPK6 MAPRE2 MARCHF5 MASTL MATCAP2 MATK MAX MAZ MBD2 MBNL1 MCL1 MCM10 MCM2 MCM3 MCM4 MCM5 MCM6 MCM7 MCOLN2 MCRIP1 MCTP1 MCUB MDFIC MDH1 MDH2 MEA1 MEF2A MEF2C MELK METTL8 MFAP5 MFNG MGAT5 MGST1 MGST3 MIA3 MIB1 MICAL1 MICOS10 MID1IP1 MIEN1 MIF MILR1 MIS18A MIS18BP1 MISP3 MKNK1 MLYCD MND1 MOB1A MOB3C MOSPD1 MOV10 MPG MPP1 MRPL11 MRPL20 MRPL39 MRPL40 MRPS12 MRPS25 MRPS33 MS4A1 MSH6 MSL3 MSMO1 MT-ATP6 MT-CO1 MT-CO2 MT-CO3 MT-CYB MT-ND1 MT-ND2 MT-ND3 MT-ND4 MT-ND5 MT1A MTFR2 MTHFD1 MX2 MXD3 MYBL2 MYD88 MYL6 MYO1F MYO5A MYO9B NAA40 NAB1 NABP1 NAF1 NANS NAP1L1 NAPEPLD NAPSA NASP NBL1 NBN NCALD NCAPD2 NCAPD3 NCAPG NCAPH NCK1 NCK2 NCOA7 NDC80 NDEL1 NDFIP1 NDFIP2 NDRG1 NDUFA1 NDUFA10 NDUFA13 NDUFA8 NDUFB11 NDUFB2 NDUFB4 NDUFB6 NDUFB7 NDUFB8 NDUFC1 NDUFC2 NDUFS4 NDUFS5 NDUFS6 NDUFS7 NDUFS8 NDUFV2 NEDD9 NEIL1 NEK2 NEK6 NEK7 NFATC2 NFIL3 NFKB1 NFKBIA NFKBIB NFKBIE NFKBIZ NHERF1 NIBAN1 NICOL1 NIFK NKG7 NKX3-1 NME1 NME2 NMI NOB1 NOLC1 NONO NOP58 NOPCHAP1 NPL NPM1 NPM3 NPPC NR4A1 NR4A2 NR4A3 NSD2 NSD3 NSMAF NT5C NT5E NUCKS1 NUCLEOLIN NUDC NUDT21 NUF2 NUP50 NUP93 OAS2 OAZ1 ORC1 ORC6 OSBPL3 OSTF1 OTUD5 OXCT1 P2RY1 P2RY10 P2RY14 PABPC1 PACSIN2 PAIP2 PAK1IP1 PARK7 PARM1 PARP1 PARP12 PBK PCBD2 PCCA PCED1B PCLAF PCNA PCSK7 PDCD1 PDCD4 PDCD5 PDCD6 PDCL PDE3B PDE4B PDE4D PDE8A PDGFA PDIA6 PDK1 PDXK PECAM1 PELI1 PEPD PET100 PFDN1 PFKFB3 PFKP PFN1 PGK1 PGM2L1 PGRMC1 PHACTR1 PHACTR2 PHB1 PHB2 PHF5A PHLDA2 PIK3AP1 PIK3CD PIK3R1 PIK3R6 PIM1 PIM2 PIMREG PIN1 PIP4K2A PIP5K1C PITHD1 PITPNM2 PKIB PKIG PKM PKN1 PLAAT3 PLAC8 PLAGL1 PLAGL2 PLD3 PLEK PLEKHF1 PLEKHF2 PLEKHO1 PLGRKT PLIN2 PLK3 PLP2 PLPP1 PLVAP PLXNC1 PMAIP1 PNISR PNP PNRC1 PNRC2 POC1A POLD1 POLD2 POLE4 POLR1D POLR1F POLR2K POMP PON2 POU2AF1 PPCDC PPIB PPID PPIH PPIL4 PPM1G PPP1CC PPP1R12C PPP1R15A PPP1R18 PPP3CA PRAM1 PRDM1 PRDX2 PRDX3 PRDX4 PRDX6 PRELID1 PRF1 PRKACB PRKAR1A PRKCB PRKD3 PRMT1 PRR11 PRR5 PRR5L PSEN2 PSENEN PSIP1 PSMA3 PSMA4 PSMA6 PSMA7 PSMB1 PSMB2 PSMB4 PSMB6 PSMB7 PSMB8 PSMB9 PSMC2 PSMD14 PSMD2 PSMF1 PSTPIP1 PTBP1 PTGER2 PTGER4 PTK2B PTMA PTP4A1 PTP4A2 PTP4A3 PTPMT1 PTPN1 PTPN12 PTPN18 PTPN22 PTPN4 PTPN6 PTPN7 PTPRC PTPRCAP PTPRE PVRIG PYGL RAB11A RAB12 RAB19 RAB1A RAB21 RAB22A RAB27A RAB2A RAB32 RAB33A RAB35 RAB5A RABGEF1 RAC1 RAC2 RAC3 RACGAP1 RACK1 RAD21 RAD51AP1 RAE1 RALY RAN RANBP1 RAP1A RAP1B RAP2B RAPGEFL1 RASA1 RASA2 RASA3 RASGEF1A RASGEF1B RASGRF1 RASGRP1 RASGRP2 RASL11A RASSF9 RBBP4 RBBP7 RBM17 RBM38 RBM46 RBM8A RBMS1 RBMX RBPJ RBX1 RCAN3 RCC2 RCHY1 RCN2 RDX RECQL4 REL RER1 RESF1 REXO2 RFC1 RFC2 RFC3 RFC4 RFC5 RFESD RFWD3 RGCC RGS1 RGS10 RGS16 RGS18 RGS19 RGS2 RGS9 RHEB RHEX RHNO1 RHOA RHOBTB1 RHOC RHOD RHOG RHOH RHOQ RIN3 RNASEH2B RNASEH2C RNF125 RNF181 RNF19A RNF26 RNPS1 RORA RORC RPA2 RPA3 RPIA RPL10 RPL10A RPL11 RPL17-C18orf32 RPL22 RPL23 RPL26 RPL27 RPL3 RPL34 RPL35 RPL36AL RPL37 RPL39 RPL5 RPL6 RPL7 RPL7A RPL7L1 RPL9 RPLP0 RPLP2 RPS10-NUDT3 RPS11 RPS12 RPS13 RPS14 RPS15 RPS16 RPS17 RPS18 RPS19BP1 RPS20 RPS21 RPS23 RPS26 RPS27 RPS3A RPS4X RPS5 RPS6 RPS6KA1 RPS6KA3 RPS9 RPSA RRBP1 RRP15 RSAD2 RSBN1 RSRC2 RTRAF RTTN RUBCNL RUNX3 S100A10 S100A11 S100A13 S100A4 S100A6 S1PR1 SAE1 SAMD11 SAMD9 SAMHD1 SAMSN1 SAP18 SAR1B SARAF SARNP SASH3 SASS6 SAT1 SATB1 SCAF11 SCAND1 SCARB2 SCG5 SCIN SCML4 SDC1 SDCBP SDCCAG8 SDF2L1 SDF4 SDHD SEC11A SEC11C SEC61B SEC62 SELENOP SELENOS SELENOT SELL SEMA4A SEMA4D SEPTIN1 SEPTIN11 SEPTIN6 SEPTIN7 SEPTIN9 SERBP1 SERHL2 SERP1 SERPINB1 SERPINB9 SERPINF1 SERPINI1 SESN1 SF3B5 SFT2D1 SGCA SGK1 SGO1 SGO2 SH2D1A SH2D2A SH3BGRL SH3BGRL3 SH3BP2 SH3KBP1 SHARPIN SHCBP1 SIAH2 SIGIRR SINHCAF SIPA1 SIPA1L1 SIT1 SIVA1 SKA2 SKAP1 SKAP2 SKIL SKP1 SLA SLA2 SLAMF7 SLBP SLC11A2 SLC1A5 SLC25A3 SLC25A5 SLC25A6 SLC75A1 SLC7A8 SLCO4A1 SLIRP SMARCA2 SMARCA5 SMARCB1 SMC1A SMC2 SMC3 SMC4 SMC6 SMCHD1 SMIM19 SMIM3 SMNDC1 SMPD1 SMPDL3A SMURF2 SNAPC1 SNF8 SNRNP25 SNRPA1 SNRPC SNRPD1 SNRPD3 SNRPE SNRPF SNTB2 SNU13 SNX10 SNX6 SNX9 SOD1 SON SORT1 SP4 SPATS2L SPC24 SPCS1 SPCS3 SPDL1 SPINT2 SPNS3 SPOCK2 SPRY1 SPTBN1 SPTSSA SQSTM1 SRGN SRI SRP14 SRP54 SRPK1 SRSF10 SRSF2 SRSF5 SRSF7 SS18L2 SSB SSH1 SSR2 SSR3 SSR4 SSRP1 ST3GAL1 ST6GAL1 ST6GALNAC4 STAP1 STARD4 STAT1 STAT4 STAT5A STAT5B STIL STING1 STK4 STMN1 STN1 STOML2 STX11 SUMO1 SUMO2 SUPT3H SUPT4H1 SURF4 SUSD3 SUSD6 SUZ12 SYK TAB1 TAC3 TAF1D TAF5 TAGAP TALDO1 TAMALIN TASP1 TBC1D1 TBC1D10C TBC1D8 TBXAS1 TCEA1 TCF19 TCF7 TCP1 TDP1 TDRP TECR TENT5C TES TESC TESK2 TFF3 TFRC TGFB3 TGFBR2 TGIF2-RAB5IF THOC7 TIGIT TIMM13 TIMM8B TIMM9 TIMP1 TIPARP TK1 TKT TLE1 TLE4 TLE5 TLN1 TMA7 TMBIM6 TMCO1 TMED4 TMED5 TMED7 TMEM106B TMEM123 TMEM134 TMEM154 TMEM156 TMEM160 TMEM258 TMEM263 TMEM59 TMEM71 TMIGD2 TMPO TMSB10 TMX4 TNF TNFAIP3 TNFAIP8 TNFRSF13B TNFRSF1A TNFRSF1B TNFRSF6B TNFRSF9 TNFSF10 TNFSF13B TNFSF8 TNNI2 TOB1 TONSL TOP2A TOPBP1 TOX TP53 TP53BP1 TP53I11 TPI1 TPM1 TPM2 TPM3 TPM4 TPR TPRN TPT1 TPX2 TRA2B TRAF1 TRAF3IP3 TRAF4 TRAF5 TRAM1 TRAPPC5 TRAT1 TRIB1 TRIM22 TRIM59 TRNT1 TRPS1 TRPV2 TSPAN12 TSPAN13 TSPAN3 TSPAN5 TSPO TSPYL2 TSTD1 TTC39C TTC7B TTF2 TTK TTYH3 TUBA1B TUBA4A TUBB TUBB4B TXK TXN2 TXNDC17 TXNIP TYMS TYROBP U2SURP UBAC2 UBALD2 UBASH3B UBB UBC UBE2B UBE2C UBE2D3 UBE2L6 UBE2S UBE2T UBE4A UBL3 UBXN11 UCHL3 UCHL5 UCP2 UGCG UHRF1 UQCR10 UQCRC1 UQCRQ UROD USP1 USP15 UTP11 UTP6 VAMP8 VASP VCP VIM VMA22 VMP1 VPS25 VPS28 VPS29 VPS37B VRK1 VTA1 VTI1B WAS WBP1 WBP2 WDR1 WDR45 WDR76 WDR77 WDR81 WSB1 XBP1 XCL1 XPO1 XPO4 YBX3 YEATS4 YPEL3 YWHAB YWHAH YWHAQ ZAP70 ZBTB16 ZBTB38 ZC3H12A ZC3H12D ZC3HAV1 ZDHHC21 ZFAND5 ZFP36 ZFP36L1 ZFP36L2 ZNF207 ZNF367 ZNF398 ZNF683 ZNF70 ZNF827 ZNFX1 ZNHIT6 ZNRF1

Column: LSA-2022-01442_TableS4.xlsx-cluster_DGE-gene
Genes (788): ABLIM1 ABR ACOT13 ACOT7 ACP5 ACTB ACTG1 ACTR1A ACTR2 ACYP2 ADAM10 ADCY7 ADGRG1 AGA AGO2 AHI1 AHR AICDA AKAP5 AKAP9 AKNA ANKRD12 ANLN ANXA2 AOAH API5 APMAP APOBEC3B AQP3 ARAP2 ARF6 ARFGAP3 ARHGAP11A ARHGDIB ARID5B ARL4C ARPC2 ARRDC3 ASF1B ASPM ATAD2 ATAD5 ATF3 ATOX1 ATP23 AURKB B2M B3GNT2 B4GALT1 BATF3 BAZ1A BBS7 BCL2A1 BHLHE40 BICC1 BIRC3 BIRC5 BORA BRCA1 BRCA2 BST2 BTF3 BTG1 BTG2 BUB1 BZW1 C11orf58 C12orf57 C18orf32 C1orf21 C4orf33 CA2 CALM1 CAMK4 CAP1 CAPG CBX5 CCDC34 CCL5 CCNB1 CCNB2 CCR9 CCRL2 CCSAP CD109 CD1D CD200R1 CD244 CD247 CD37 CD38 CD3D CD3E CD3G CD40LG CD44 CD5 CD52 CD53 CD63 CD69 CD74 CD81 CD83 CD84 CD8A CD96 CD99 CDC20 CDC25B CDCA3 CDCA5 CDCA8 CDH17 CDK10 CDK2AP2 CDKN2C CDKN3 CDT1 CENPA CENPE CENPF CENPH CENPI CENPM CENPN CENPO CENPS CENPU CENPW CEP55 CFLAR CHCHD10 CHIC2 CIP2A CKAP2 CKAP2L CKAP5 CKS1B CKS2 CLINT1 CLSPN CMTM3 CNOT11 COMMD4 COQ10B CORO1B CORO1C COTL1 COX17 COX5B COX7A2L COX8A COXFA4L3 CPPED1 CREM CRTAM CSF2 CSRNP1 CSRP1 CSTB CTNNB1 CTSA CTSH CTSW CXCL10 CXCL2 CXCL8 CXCR4 CYBA CYCS CYRIA CYSLTR1 CYTH4 DAPK2 DCAF15 DDIT4 DDT DDX39A DDX3X DDX5 DEGS1 DGCR2 DIAPH3 DLGAP5 DNAJB1 DNAJB9 DNAJC2 DNAJC3 DOCK10 DUSP1 DUSP2 DUSP22 DUSP4 DUT DYNLL2 E2F2 E2F8 ECT2 EDEM3 EEF1B2 EEF1D EEF2 EGLN3 EIF1 EIF1AX EIF3D EIF3E EIF3H EIF3I EIF3L EIF4A1 EIF4B ELF1 ELK3 ELL2 ELOA EMC6 ENTPD1 ENTPD5 EPHB6 EPSTI1 ERBIN ERH ERMP1 ESCO2 ESD ETF1 EVI2B EVL EZH2 EZR F2R FBL FBXO25 FBXO5 FCER1A FCER1G FCGRT FES FGD4 FGR FKBP11 FLT3LG FOS FOSL2 FRMD4B FSCN1 FUCA2 FUNDC1 FUNDC2 FURIN FUS FUT8 G2E3 GABARAP GADD45A GALNT7 GATA3 GCNT1 GCSAM GDI1 GGH GLA GLIPR2 GLT8D2 GNA13 GNA15 GNG11 GNLY GNPDA1 GOLIM4 GOLM1 GON7 GPCPD1 GPN3 GPR18 GPR183 GPR82 GPRC5D GPX1 GRB2 GUK1 GZMB H1-3 H1-4 H2AC11 H2AC20 H2AC4 H2AZ1 H2AZ2 H3-3B HCST HELZ HIF1A HINT3 HLA-DRA HM13 HMGB2 HMGN2 HMGN3 HMMR HSD11B1L HSP90AB1 HSPA4L HSPA5 ICAM1 ICOS ID2 ID3 IDH2 IFI30 IFI6 IFIT1 IFITM3 IFNG IFNGR1 IFNGR2 IFRD1 IFT88 IKZF3 IL17F IL18R1 IL1R1 IL22 IL23R IL26 IL2RA IL2RB IL4R IL7R INCENP INPP4B ISCU ISG15 ISG20 ITGA4 ITGAE ITGB7 IVNS1ABP IZUMO4 JAK1 JAML JOSD1 KAT6B KDELR1 KDM6B KIF11 KIF15 KIF18A KIF20A KIF20B KIF22 KIF2C KIF4A KIFC1 KIT KLF10 KLF13 KLRB1 KLRK1 KNSTRN KPNA2 KXD1 LACTB LAG3 LAP3 LAPTM4B LAPTM5 LAT2 LAX1 LCK LCP1 LGMN LITAF LMNB1 LMO4 LRG1 LTB LTC4S LYSMD3 LZTFL1 M6PR MAD2L1 MAD2L1BP MAF MAN1C1 MAN2A2 MAP2K1 MAP2K2 MAP3K8 MASTL MATK MBD2 MBNL1 MCM10 MCM3 MCM4 MCM7 MELK MFAP5 MGST1 MIF MILR1 MIS18A MIS18BP1 MISP3 MKNK1 MLYCD MMD MND1 MOB3C MPG MRPL12 MT-CO1 MT-ND2 MTDH MTFR2 MTHFD1 MX2 MXD3 MYD88 MYO5A MYO9B NAF1 NAP1L1 NAPEPLD NAPSA NASP NBL1 NCALD NCAPD2 NCAPD3 NCAPG NCAPH NCK2 NCOA7 NCOR1 NDC80 NDFIP2 NDUFA13 NDUFB7 NEK2 NEK6 NFATC2 NFKB1 NFKB2 NFKBIA NFKBIB NFKBIE NFKBIZ NHERF1 NIBAN1 NICOL1 NKG7 NMI NOB1 NOP53 NPM1 NR4A1 NR4A3 NT5E NUCKS1 NUDCD2 NUF2 NUP93 OAS2 P2RY1 P2RY10 P2RY14 PABPC1 PACC1 PAK1IP1 PARM1 PARP12 PBK PCLAF PCNA PCSK7 PDCD4 PDCL PDE4B PDGFA PDXK PELI1 PFN1 PGRMC1 PHACTR1 PIK3R1 PIM1 PIMREG PKM PLAC8 PLAGL1 PLEKHA1 PLEKHF2 PLK3 PLP2 PLVAP PLXNC1 PNISR PNRC1 POC1A POLD1 PPCDC PPP1CC PPP1R12C PPP1R18 PRAM1 PRDM1 PRDX2 PRDX6 PRF1 PRKACB PRKAR1A PRKD3 PRMT1 PRR11 PRR5 PSEN2 PSMB4 PTGER4 PTK2B PTMA PTP4A3 PTPN12 PTPN22 PTPN4 PTPN6 PTPN7 PTPRC PTPRCAP PVRIG RAB12 RAB19 RAB21 RAB32 RAB5A RACGAP1 RACK1 RAD21 RAD51AP1 RAP1A RAP1B RASA1 RASA2 RASGEF1A RASL11A RASSF9 RBBP7 RDX RECQL4 REL RESF1 RFWD3 RGCC RGS10 RGS16 RGS2 RGS9 RHEB RHNO1 RIN3 RNASEH2B RNF125 RNF26 RORA RORC RP2 RPIA RPL10 RPL10A RPL11 RPL17-C18orf32 RPL22 RPL23 RPL26 RPL27 RPL3 RPL34 RPL35 RPL36AL RPL37 RPL39 RPL5 RPL6 RPL7 RPL7A RPL9 RPLP0 RPS10-NUDT3 RPS11 RPS12 RPS13 RPS14 RPS15 RPS16 RPS17 RPS18 RPS20 RPS21 RPS23 RPS26 RPS27 RPS3A RPS4X RPS5 RPS6 RPS9 RPSA RRBP1 RRP15 RTTN RUBCNL S100A10 S100A11 S100A4 S100A6 SAMD9 SAMSN1 SARAF SARNP SASH3 SASS6 SAT1 SCARB2 SCG5 SCIN SDF2L1 SEC62 SELENOS SELL SEPTIN7 SERHL2 SERP1 SERPINB1 SERPINF1 SESN1 SGK1 SGO1 SGO2 SH2D2A SH3BGRL SH3BGRL3 SH3KBP1 SHARPIN SHCBP1 SIAH2 SIPA1 SIT1 SKA2 SLA SLA2 SLC11A2 SLC25A3 SLC25A6 SLC7A8 SLCO4A1 SMARCA5 SMC2 SMC3 SMC4 SMC6 SMCHD1 SMIM3 SMPD1 SMPDL3A SMURF2 SNTB2 SNU13 SOD1 SORT1 SPC24 SPDL1 SPOCK2 SPPL2A SPRY1 SQSTM1 SRGN SRRM1 SRRT SRSF2 SRSF5 SRSF6 SSR2 SSR3 SSR4 ST6GALNAC4 STAP1 STAT1 STIL STING1 STMN1 STX11 SUPT3H SURF4 SUSD6 SUZ12 SYK TAB1 TAC3 TAF5 TAGAP TBC1D10C TBXAS1 TCF19 TCF7 TES TESC TESK2 TGFB3 THOC5 TIMM13 TIMP1 TK1 TKT TLE1 TLE4 TLE5 TLN1 TMBIM6 TMED7 TMEM123 TMEM160 TMEM59 TMEM71 TMIGD2 TMPO TMX4 TNF TNFAIP3 TNFAIP8 TNFRSF1B TNFRSF6B TNFSF13B TNIP1 TOP2A TP53 TP53BP1 TPM3 TPM4 TPRN TPT1 TPX2 TRAF1 TRAT1 TSPAN13 TSPO TSTD1 TTF2 TTK TTYH3 TUBA1B TUBA4A TUBB TUBB4B TYROBP UBAC2 UBASH3B UBE2C UBE2D3 UBE2S UBE2T UBL3 UBXN11 UHRF1 UQCRQ USP1 UTP6 VASP VIM VMA22 VMP1 VPS25 VRK1 WSB1 XCL1 YEATS4 YWHAH ZAP70 ZBTB16 ZC3H12A ZFAND5 ZFP36L1 ZFP36L2 ZNF367 ZNF398 ZNRF1
